Source: Rummagene, which extracts columns of genes from supplementary tables. Genes are given as human symbols even where the study used another organism, and not in the table's order.

Genes (13): BMP3, BMP4, BMP7, EDAR, EDARADD, FOXI3, GAPDH, LEF1, SHH, SMOC1, SOSTDC1, WIF1, WNT16
Column: fphys-09-00446.nxml--Genes_and_LncRNAs
Caption: Table **1**  The list of primers for qRT-PCREDAREDARADDFOXI3SHHSOSTDC1BMP3BMP4BMP7WNT16WIF1LEF1SMOC1GAPDHXLOC_539599XLOC_556463XLOC_015081XLOC_1285606XLOC_297809XLOC_764219

Genes (73): APC, APCDD1, BMP3, BMP4, BMP7, CXCR3, CXCR4, EDARADD, FGF14, FGF17, FGF19, FGF23, FGFR2, FGFR3, FOXI3, FOXN1, GATA3, HOXB1, HOXB2, HOXB3, HOXB4, HOXC4, IGF1, IGF2, IGF2BP1, IGF2BP2, IGFBP2, IGFBP7, KRT14, KRT15, KRT36, KRT4, KRT40, KRT73, KRT75, KRT78, KRT84, KRT85, KRT9, KRTAP11-1, KRTAP16-1, KRTCAP3, LBH, LHX2, LHX6, LRP4, MAPK1, MAPK10, MAPK14, MAPK4, MAPK6, MAPK8, NFKB1, NOTCH1, PPARA, PPARG, PTCH1, SHH, SMCO1, SMOC1, SMOC2, SOSTDC1, SOX2, SOX21, SOX4, SOX9, TGFB3, TGFBR2, TRPS1, WIF1, WNT16, WNT2B, WNT5A
Column: Data_Sheet_2.XLSX-毛囊相关的基因与lncRNA-Target_GeneName; Data_Sheet_2.XLSX-候选的lncRNA-Target_GeneName
Caption: Supplementary Table **S2**  Annotation of targeted genes of differentially expressed lncRNAs  Click here for additional data file

Genes (395): ACTC1, ACVR2A, ADAM33, ADAMTS18, ADAMTS5, ADAMTSL3, ADGRG6, AFF3, AGTR1, AK8, AKAP4, AKAP6, ALAS2, ALCAM, ALOX15, ANGPTL5, ANGPTL6, ANK3, ANO2, ANO5, APOA1, APOD, APOE, AQP4, ARAP2, ARFGEF3, ARL15, ARSB, ASB9, ASTN1, ATG10, ATOSA, BACE2, BFSP1, BMP3, BMP4, BMP7, BMPER, BNC1, C7, CA2, CACNA1C, CACNA1E, CADPS2, CALHM5, CAMK1, CAPN8, CASQ2, CAV3, CCBE1, CCDC150, CCDC3, CCN1, CD163, CD55, CDH12, CDH3, CDH7, CDK14, CELSR2, CEMIP, CFTR, CLDN10, CNTNAP4, COL11A1, COL17A1, COL24A1, COL28A1, COL2A1, COL5A3, COL7A1, COL9A1, CPA4, CPAMD8, CPED1, CPNE6, CRISPLD1, CSF2RA, CTNNAL1, CTSS, CXCR4, CYP26B1, CYP51A1, CYTL1, DAB1, DAPL1, DCX, DENND11, DES, DGKG, DHCR7, DMKN, DPP4, DPP6, DSC1, DSC2, DSC3, DSG1, DSG2, DUSP1, ECE2, EDAR, EDARADD, EDNRB, EEPD1, EGFLAM, EGLN3, EMP2, ENO2, ENPP1, EPHA3, ERC2, ESRRG, ETV5, F13A1, F2RL1, FADS2, FAM177B, FAM20A, FAM43A, FAT3, FBLN1, FBXO32, FDFT1, FERMT1, FGF20, FGFR2, FIBIN, FKBP5, FLRT3, FMOD, FOXI3, FREM1, FREM2, FRY, GABBR2, GABRA2, GALNT13, GALNT8, GASK1B, GATA3, GIMAP8, GJA1, GLCCI1, GLI1, GNA14, GPNMB, GPT2, GRHL2, GRIA1, GRM7, GSG1, HBM, HERC3, HMGCR, HMGCS1, HOGA1, HOXA10, HPSE, HR, HSPH1, HTR1F, HTR2A, ID1, IDI1, IFIT1, IGF2BP1, IGFBP5, IL1R1, IL1RAP, IQGAP2, ITGA3, ITGA8, ITGB4, ITM2C, KCNH2, KCNMA1, KCNQ3, KCTD12, KHDRBS3, KLHL24, KLHL41, KRT1, KRT10, KRT14, KRT15, KRT23, KRT4, KRT78, LAMA1, LAMC2, LAMC3, LBH, LDLR, LDLRAD4, LEF1, LEPR, LHFPL6, LIMCH1, LIX1, LOX, LRATD1, LRP4, LRRC4C, LRRN1, LSAMP, LTBP2, LUZP2, LYN, LYST, MEGF10, MEGF9, MEOX1, MEST, MFAP4, MKX, MLANA, MME, MMRN1, MRC1, MSLN, MT-ND2, MUC16, MVD, MYH1, MYH6, MYL2, MYL3, MYL4, MYOC, MYOM1, MYOZ2, NDNF, NELL2, NES, NOX4, NOX5, NPNT, NPR3, NPTX2, NR1D2, NRXN1, NUAK1, ODAD2, OPCML, OTOA, P3H2, PAMR1, PAPPA2, PCDH10, PDGFD, PDLIM3, PER1, PHACTR2, PHEX, PI15, PIK3C2G, PIK3R3, PITX2, PKP1, PLA2G4F, PLCH2, PLEKHA5, PLET1, PLXNA4, PLXNC1, PMEL, POU2F3, PRDM1, PRKG2, PROS1, PRR16, PRSS12, PRSS23, PRSS35, PTAR1, PTCH1, PTCHD4, PTGIS, PTN, PTPRO, PTX3, RAPGEFL1, RASGEF1B, RCN1, RGMA, RGS2, RGS22, ROR1, RORC, RPS23, RPTN, RYR3, S100A4, SATB2, SCD, SCIN, SCN5A, SCUBE1, SEMA3E, SENP6, SERPINA1, SERPINB12, SERPINF1, SFRP1, SFRP4, SGCD, SHH, SIPA1L1, SIPA1L3, SLAIN1, SLC1A4, SLC26A3, SLC2A10, SLC38A4, SLC41A2, SLC7A11, SLCO3A1, SLCO4A1, SLITRK2, SLITRK3, SLITRK6, SMOC1, SMOC2, SNCG, SOCS2, SORL1, SOSTDC1, SOX4, SP5, SPHKAP, SPOCK1, SPOCK2, SPON2, SPP1, SPRY2, SPTLC3, SQLE, SRCIN1, STK32B, SULF1, SUSD4, TAGLN3, TENM3, TES, TFAP2A, TFAP2B, TFAP2C, TFPI, TGFB3, TGM3, THBS1, THBS4, THEM5, THEMIS, TK2, TMA7, TMEM130, TMEM132A, TMEM132E, TMEM176B, TMEM232, TMEM35A, TMEM37, TMTC2, TNC, TNNC1, TNNT1, TOX, TP53INP1, TP63, TP73, TPM3, TPMT, TRAF5, TRPC3, TRPS1, TSC22D1, TUBB3, TYRP1, UGT8, UNC13C, UPK1B, VAT1L, VEGFD, WFDC2, WFIKKN2, WIF1, WNT16, WNT2B, WSCD1, XIRP2, ZBTB7C, ZFHX4, ZNF521
Column: Data_Sheet_1.XLSX-Sheet1-gene_name
Caption: Supplementary Table **S1**  Differentially expressed transcripts between stage 0 and stage 1 of primary wool follicle induction in carpet wool sheep fetal skin  Click here for additional data file

Paper: PMC5968378
